Paper: PMC5951216
Gene lists read by software from the paper's tables and supplementary files (Rummagene). Names were converted to human gene symbols, whatever the organism studied; row order is not kept.

Column: dddt-12-1147.nxml--CYP_isozyme
Caption: ie, each isozyme is able to metabolize a wide spectrum of xenobiotics, including drugs1 (**Table 2**)  Typical substrates of basic CYP isozymesCYP1A2CYP2C9CYP2C19CYP2D6CYP3A4
Genes (5): CYP1A2 CYP2C19 CYP2C9 CYP2D6 CYP3A4
